Paper: PMC6354904 (part 4 of 6)
Gene lists read by software from the paper's tables and supplementary files (Rummagene). Names were converted to human gene symbols, whatever the organism studied; row order is not kept.

Column: 125_2018_4612_MOESM5_ESM.xlsx-DE-Ensembl_ID
Caption: analogous manner for the stages shared between the protocols (ESM Methods; ESM Tables 6, **7**)  (XLSX 295 kb)
Genes (447): ABCC10 ABCC5 ABCC8 ACADSB ACSL1 ACTA1 ACVR1C ACYP1 ADAMTS17 ADAMTS5 AFP AGPAT3 ALPL AMBP ANGPT1 ANKS1B APBB3 APC2 ARHGEF39 ASAP2 ASH2L ATF5 ATM ATOSA ATP5IF1 ATP5MC1 ATP8A1 AURKA AURKB B3GALT5 B3GNT5 BAMBI BAZ2B BIRC5 BMPER BOC BRINP1 BRPF3 BRSK2 C1QTNF1 C4orf50 C7 CACHD1 CACNA1B CACNA1H CACNA2D1 CADM2 CADPS CADPS2 CALB1 CAPN13 CBLB CCBE1 CCDC34 CCDC71L CCNA2 CCNB1 CCNB2 CCND1 CCPG1 CDC20 CDC25C CDCA3 CDCA8 CDH10 CDK1 CDKN3 CDON CDR2 CDYL2 CELF4 CENPA CENPH CENPW CETN3 CFAP44 CHCHD10 CHD3 CHGA CHST15 CIC CKS1B CKS2 CLBA1 CLIC6 CLPS CNTN5 COL3A1 COL4A4 COL5A1 COL6A1 COL8A1 COL9A2 COX17 CPA1 CRABP2 CRMP1 CROT CRYBA2 CTDSP1 DCTN1 DEPDC1 DGKA DGKD DHCR24 DHRS3 DIAPH3 DISP3 DKK1 DLGAP5 DLL3 DNAH7 DNPH1 DOCK9 DOK3 DTWD2 DUSP4 DUSP6 DYNLT1 DZANK1 EFHD1 EGR1 EIF4EBP1 EME2 EML2 EPB41L3 EPHA4 EPHA7 EPSTI1 ERH ESRRG F10 F13A1 FAT4 FBLN7 FBN2 FBN3 FGB FLRT3 FOS FOSL2 FOXO3 FOXP2 FOXP4 GADD45A GALNS GARIN1A GBE1 GCG GDNF GEMIN2 GFOD1 GFPT2 GFRA1 GMPR GNAO1 GPR55 GRB10 GRIK2 GSN H2BC21 H4C16 HCN1 HECTD2 HECW2 HGSNAT HIVEP3 HJURP HMGB2 HMMR HMOX1 HNF4A HS3ST1 ID2 ID4 IDH2 IFT70A IGF1R IGF2 IGF2R IGSF10 INSM1 ISCA2 ITGA4 ITGA5 JPT1 KALRN KANSL1L KCNA6 KCNC3 KCNC4 KCNK12 KCNV2 KCTD12 KDELR3 KDM3A KEL KIF20A KIF2C KIFC1 KIRREL3 KITLG KLF12 KLHL2 KLHL29 KNSTRN KPNA2 KSR1 LDLR LMX1A LNP1 LOXL2 LRP1B LRRC20 LRRC37A3 LRRN1 LUM MAMDC4 MAN1A1 MAPK7 MBD6 MDH2 MET METTL5 MGAM MGST2 MLLT3 MMP16 MRPL22 MVP MXD3 MYC MYO5C MYT1 MZT2B NCOA1 NDC80 NDE1 NDUFA12 NDUFB3 NEB NEK2 NFASC NKX2-2 NOS2 NPC2 NPNT NQO2 NRCAM NRG3 NRXN3 NSUN7 NUF2 NUP37 NUSAP1 OBSCN OSGEPL1 P3H3 P4HTM PAX6 PBK PCDH1 PCDH17 PCDH9 PCDHGB6 PCNT PCNX3 PDCD5 PDGFD PDLIM3 PFKFB3 PGAP1 PHACTR2 PHLDA1 PIEZO1 PIEZO2 PIK3R5 PIMREG PKIA PKP3 PLBD2 PLEKHG2 PLK1 PLOD2 PLPP3 PLXNA2 PLXNA4 PLXNB1 PNMA2 POLN POLR2K POLR3GL PPP1R14A PPP1R35 PRDM1 PRLR PRSS23 PRUNE2 PSME1 PSRC1 PTPRG PTTG1 PXDN QSER1 RACGAP1 RAPGEFL1 RARRES2 RASGRF2 RCAN2 RCBTB2 RELN REXO5 RGS10 RHOBTB1 RNASE1 ROR1 RPL39L RSPO4 RTN4IP1 RUMY2 RUMY4 RWDD1 RYR2 S100A16 S1PR3 SACK1D SAMD14 SAMD5 SAPCD2 SCN11A SDC1 SELENOM SELENOP SEMA3D SEMA3F SEMA4G SEMA5B SERHL2 SERPINB6 SEZ6L SFMBT2 SGIP1 SGMS1 SGO2 SHISA4 SKA1 SLC12A2 SLC15A2 SLC16A14 SLC24A3 SLC25A18 SLC25A34 SLC2A1 SLC30A8 SLC34A2 SLC36A1 SLC37A1 SLC38A7 SLC39A8 SLC4A3 SLC6A9 SLC7A5 SLC7A7 SMARCA2 SMIM30 SNAPC5 SNRPG SOX21 SOX5 SPATA13 SPC25 SPOCK1 SPRY4 ST8SIA1 ST8SIA3 STAT4 STC2 STUM SULT2B1 SUN2 SUOX SUSD5 SV2B SYNJ1 TAFA2 TANC2 TAPBP TATDN3 TCIM TENM4 TFAP2C THBD THSD7A TIMP3 TIPE1 TLCD4 TMEM100 TMEM132D TMEM14B TMEM14C TMEM256 TMEM51 TNC TNS2 TOX TP53BP1 TPH1 TPX2 TRIM2 TRMT9B TSPAN13 TTLL7 TTR UBE2C UBE2S UBE2T UBL3 UNC13A UNC5C UNC5D UNC79 UNC80 USP53 VCAN VPS41 VRK1 VWF WDR81 WDR90 WFIKKN1 WIPF1 WWOX XYLB ZBED3 ZCRB1 ZDHHC23 ZFHX4 ZFP36L2 ZMIZ2 ZNF235 ZNF423 ZNF512B ZNF654 ZSCAN25 ZSWIM4 ZSWIM5 ZSWIM8

Column: 125_2018_4612_MOESM5_ESM.xlsx-DE-Gene_name
Caption: analogous manner for the stages shared between the protocols (ESM Methods; ESM Tables 6, **7**)  (XLSX 295 kb)
Genes (449): ABCC10 ABCC5 ABCC8 ACADSB ACSL1 ACTA1 ACVR1C ACYP1 ADAMTS17 ADAMTS5 AFP AGPAT3 ALPL AMBP ANGPT1 ANKS1B APBB3 APC2 ARHGEF39 ASAP2 ASH2L ATF5 ATM ATOSA ATP5IF1 ATP5MC1 ATP8A1 AURKA AURKB B3GALT5 B3GNT5 BAMBI BAZ2B BIRC5 BMPER BOC BRINP1 BRPF3 BRSK2 C1QTNF1 C4orf50 C7 CACHD1 CACNA1B CACNA1H CACNA2D1 CADM2 CADPS CADPS2 CALB1 CAPN13 CBLB CCBE1 CCDC34 CCDC71L CCNA2 CCNB1 CCNB2 CCND1 CCPG1 CDC20 CDC25C CDCA3 CDCA8 CDH10 CDK1 CDKN3 CDON CDR2 CDYL2 CELF4 CENPA CENPH CENPW CETN3 CFAP44 CHCHD10 CHD3 CHGA CHST15 CIC CKS1B CKS2 CLBA1 CLIC6 CLPS CNTN5 COL3A1 COL4A4 COL5A1 COL6A1 COL8A1 COL9A2 COX17 CPA1 CRABP2 CRMP1 CROT CRYBA2 CTDSP1 DCTN1 DEPDC1 DGKA DGKD DHCR24 DHRS3 DIAPH3 DISP3 DKK1 DLGAP5 DLL3 DNAH7 DNPH1 DOCK9 DOK3 DTWD2 DUSP4 DUSP6 DYNLT1 DZANK1 EFHD1 EGR1 EIF4EBP1 EME2 EML2 EPB41L3 EPHA4 EPHA7 EPSTI1 ERH ESRRG F10 F13A1 FAT4 FBLN7 FBN2 FBN3 FGB FLRT3 FOS FOSL2 FOXO3 FOXP2 FOXP4 GADD45A GALNS GARIN1A GBE1 GCG GDNF GEMIN2 GFOD1 GFPT2 GFRA1 GMPR GNAO1 GPR55 GRB10 GRIK2 GSN H2BC21 H4C16 HCN1 HECTD2 HECW2 HGSNAT HIVEP3 HJURP HMGB2 HMMR HMOX1 HNF4A HS3ST1 ID2 ID4 IDH2 IFT70A IGF1R IGF2 IGF2R IGSF10 INSM1 ISCA2 ITGA4 ITGA5 JPT1 KALRN KANSL1L KCNA6 KCNC3 KCNC4 KCNK12 KCNV2 KCTD12 KDELR3 KDM3A KEL KIF20A KIF2C KIFC1 KIRREL3 KITLG KLF12 KLHL2 KLHL29 KNSTRN KPNA2 KSR1 LDLR LMX1A LNP1 LOXL2 LRP1B LRRC20 LRRC37A3 LRRN1 LUM MAMDC4 MAN1A1 MAPK7 MBD6 MDH2 MET METTL5 MGAM MGST2 MLLT3 MMP16 MRPL22 MVP MXD3 MYC MYO5C MYT1 MZT2B NCOA1 NDC80 NDE1 NDUFA12 NDUFB3 NEB NEK2 NFASC NKX2-2 NOS2 NPC2 NPNT NQO2 NRCAM NRG3 NRXN3 NSUN7 NUF2 NUP37 NUSAP1 OBSCN OSGEPL1 P3H3 P4HTM PAX6 PBK PCDH1 PCDH17 PCDH9 PCDHGB6 PCNT PCNX3 PDCD5 PDGFD PDLIM3 PFKFB3 PGAP1 PHACTR2 PHLDA1 PIEZO1 PIEZO2 PIK3R5 PIMREG PKIA PKP3 PLBD2 PLEKHG2 PLK1 PLOD2 PLPP3 PLXNA2 PLXNA4 PLXNB1 PNMA2 POLN POLR2K POLR3GL PPP1R14A PPP1R35 PRDM1 PRLR PRSS23 PRUNE2 PSME1 PSRC1 PTPRG PTTG1 PXDN QSER1 RACGAP1 RAPGEFL1 RARRES2 RASGRF2 RCAN2 RCBTB2 RELN RFLNA RGS10 RHOBTB1 RNASE1 ROR1 RPL39L RSPO4 RTN4IP1 RUMY2 RUMY4 RWDD1 RYR2 S100A16 S1PR3 SACK1D SAMD14 SAMD5 SAPCD2 SCN11A SDC1 SELENOM SELENOP SEMA3D SEMA3F SEMA4G SEMA5B SERHL2 SERPINB6 SEZ6L SFMBT2 SGIP1 SGMS1 SGO2 SHISA4 SKA1 SLC12A2 SLC15A2 SLC16A14 SLC24A3 SLC25A18 SLC25A34 SLC2A1 SLC30A8 SLC34A2 SLC36A1 SLC37A1 SLC38A7 SLC39A8 SLC4A3 SLC6A9 SLC7A5 SLC7A7 SMARCA2 SMIM30 SNAPC5 SNRPG SOX21 SOX5 SPATA13 SPC25 SPOCK1 SPRY4 ST8SIA1 ST8SIA3 STAT4 STC2 STUM SULT2B1 SUN2 SUOX SUSD5 SV2B SYNJ1 TAFA2 TANC2 TAPBP TATDN3 TCIM TENM4 TFAP2C THBD THSD7A TIMP3 TIPE1 TLCD4 TMEM100 TMEM132D TMEM14B TMEM14C TMEM256 TMEM51 TNC TNS2 TOX TP53BP1 TPH1 TPX2 TRIM2 TRMT9B TSPAN13 TTLL7 TTR UBE2C UBE2S UBE2T UBL3 UNC13A UNC5C UNC5D UNC79 UNC80 USP53 VCAN VPS41 VRK1 VWF WDR81 WDR90 WFIKKN1 WIPF1 WWOX XYLB ZBED3 ZCRB1 ZDHHC23 ZFHX4 ZFP36L2 ZMIZ2 ZNF235 ZNF254 ZNF423 ZNF512B ZNF654 ZNF805 ZSCAN25 ZSWIM4 ZSWIM5 ZSWIM8

Column: 125_2018_4612_MOESM5_ESM.xlsx-GT-Ensembl_ID
Caption: analogous manner for the stages shared between the protocols (ESM Methods; ESM Tables 6, **7**)  (XLSX 295 kb)
Genes (765): A4GALT AASS ABCA12 ABCB4 ABCC4 ABCC5 ABHD4 ACAP3 ACOT13 ACSL1 ACSM3 ACTA2 ACTG2 ADA ADAM11 ADAM22 ADAM28 ADAM33 ADAMTS10 ADAMTS13 ADAMTS17 ADAMTS19 ADAMTS6 ADAMTS7 ADGRG6 ADGRL4 ADGRV1 ADM ADORA1 ADRA2C AEN AFP AGT AIFM2 AKAP11 AKIP1 ALDH1A3 ALPK2 ALPK3 ANKRD1 ANKRD18A ANKRD36C ANO9 AOX1 APELA APOA1 APOA2 APOBEC3C APOC1 APOE ARHGEF19 ARHGEF3 ARL4A ARL4C ARL4D ARPC1B ARRDC4 ASNS ASTN1 ATF3 ATM ATOH1 ATP10B ATP13A4 ATP5IF1 ATP8B1 ATXN7L2 AVPI1 AXIN2 B3GALT1 BAD BBC3 BCAS4 BCAT1 BCL6 BLOC1S2 BLVRB BMPER BORCS6 BRCA2 BRINP1 BRIP1 C10orf105 C14orf119 C19orf81 C1orf122 C1orf35 C3orf52 C5 CACNA1G CADPS CADPS2 CALCR CAMK4 CAMTA2 CAPG CAPN9 CARNS1 CAVIN3 CCDC124 CCDC150 CCDC167 CCDC81 CCDC85A CCDC85B CCL2 CCND2 CCR10 CD177 CDC42EP2 CDH1 CDH6 CDKN1A CDKN1C CDKN2A CDKN2B CDKN2C CELF4 CELSR2 CER1 CFAP44 CHGA CHRD CIB1 CLDN1 CLDN23 CLDN3 CLMN CNTN3 CNTN5 COBLL1 COL14A1 COL16A1 COL19A1 COL23A1 COL25A1 COL27A1 COL2A1 COL7A1 COL9A1 COX17 COX7A2 CPA2 CPAMD8 CPNE7 CPT1B CPXM1 CREBBP CRHBP CRIPTO CRTAC1 CSAD CSGALNACT1 CSMD2 CYB5R2 CYP11A1 CYP26A1 CYSTM1 DAAM2 DACT1 DACT3 DCHS1 DCHS2 DDB2 DDIT4L DENND1C DGKA DGKB DGKD DKK1 DLEC1 DLG4 DLL1 DNAJB5 DNPH1 DOCK2 DOHH DOK6 DPEP1 DPPA3 DPYD DPYSL5 DRAM1 DSCAML1 DSE DSP DTX1 DYNC1I1 DYSF E2F7 EBLN2 EDIL3 EFEMP1 EFNB2 EGF EGLN3 EGR1 EIF4A1 EIF5AL1 ELAPOR1 ELAVL4 EMC6 EML5 ENOSF1 ENPEP EOMES EPHA7 EPHB2 EPHB6 ERH ERV3-1 ESRRG ETV5 EVC EXOC3L4 EYA1 EYA2 F12 F2 FANCM FAT4 FBN3 FBXL15 FBXO36 FDXR FER1L5 FEZ1 FGA FGD3 FGD6 FHDC1 FHOD3 FKBP4 FLYWCH1 FLYWCH2 FMN2 FNIP2 FOSL1 FOXC1 FOXP1 FRAS1 FREM1 FREM2 FRMD4A FRMPD2 FRY FST FTCD FUT9 FYB2 GABARAPL1 GABBR1 GABRB3 GADD45A GAL GALNT17 GATA2 GCG GCHFR GCNT1 GCNT3 GDF15 GDF3 GET4 GFY GIPC2 GJA4 GJB3 GLB1L2 GLIPR2 GLS2 GLYATL1 GLYATL2 GMPR GNB1L GNG2 GPER1 GPRC5A GRB14 GREB1L GRHL2 GRM2 GRM4 GRTP1 GSN GSTA2 GTF2H5 GUCA2A HAS2 HBE1 HCN4 HECTD2 HECTD4 HERC2 HERC3 HES4 HESX1 HHEX HHIP HHIPL2 HIPK2 HMCN1 HMOX1 HPX HRH2 HSPA4L HSPB1 HSPB8 HSPG2 IAH1 ICOSLG IDUA IER3 IER5 IER5L IFIT1 IFITM1 IGF2 IGFBP5 IKZF2 IKZF5 IL7R INA INPP1 INPP5D INPP5J IRF1 IRX1 ISG15 ISL1 ISM2 ITGA9 ITGB8 ITPR1 IZUMO4 JAG1 JDP2 JUND KALRN KAT6B KCNA4 KCNC4 KCND2 KCNG1 KCNH2 KCNH3 KCNK12 KCNQ3 KCNQ5 KCNV1 KDELR3 KIF12 KLB KLF11 KLF12 KLF5 KLHL3 KMT2D KRT18 KRT8 LAMA5 LBX2 LGI2 LIF LNP1 LNPEP LOX LPAR3 LPAR5 LRP5 LRRC8E LRRK2 LSAMP LSM1 LSM10 LTK LUM MACC1 MACF1 MAFF MAGI3 MAMDC4 MAN2C1 MAP2 MAP6 MARCHF1 MAT1A MATN2 MEGF6 MEIS2 METRN METTL5 MGARP MGAT4A MGST2 MICU3 MIEN1 MIF MLLT3 MLXIPL MMRN2 MOK MPZ MR1 MRPL12 MRPL36 MRPL41 MTCL2 MTG1 MUC16 MUC6 MXRA8 MYB MYBL1 MYBPC3 MYCT1 MYL12B MYL4 MYL7 MYO15B MYO5C MYO7A MYORG MYRF MZF1 NAALAD2 NAALADL2 NABP2 NADK2 NAV2 NCAM1 NDRG1 NDUFAF8 NDUFB3 NDUFC1 NDUFS5 NEFM NEO1 NEURL1 NFAT5 NFIB NFKBIB NICOL1 NMRK1 NMRK2 NMUR1 NODAL NOG NOL4 NPC2 NPR3 NPY NQO2 NR4A1 NRG1 NRP1 NRXN1 NSG1 NTF3 NTM NTRK3 OBSCN OCA2 OCEL1 OLFML2B OPTN OSR1 OTOG OVOL2 PADI2 PAG1 PAH PAPLN PAQR5 PARP10 PAX6 PCDH17 PCLO PCSK5 PDE3B PDE6D PDGFD PDLIM1 PDLIM3 PDZK1 PFDN6 PGAP1 PHACTR1 PHF24 PHLDA1 PHLDA3 PHOSPHO1 PIK3R1 PKD1 PKNOX2 PLAAT3 PLAC9 PLCB2 PLCG2 PLEKHA6 PLEKHF1 PLEKHG2 PLEKHG4B PLEKHG5 PLEKHH2 PLK2 PLPPR1 PLXDC1 PLXNA2 PLXNA4 PLXNB1 PMEPA1 POLD4 POLR2J POLR2L POPDC3 POU5F1 POU6F1 PPARGC1B PPIC PPIP5K1 PPM1L PPP1R14A PPP1R35 PPP3CC PRDX1 PREX2 PRKCQ PRKD1 PROC PROSER2 PROX1 PRR13 PRR5L PRR7 PRTG PTCH1 PTCHD4 PYCR1 QPCT RAB17 RAB3D RABAC1 RASD1 RASEF RASGRP1 REEP1 RFX6 RGS10 RGS4 RGS5 RHBG RHOD RHOU RNF19B RNF213 RNF43 ROBO1 ROBO2 RPP25 RPRM RPS27L RRAS RRM2B RSPO4 RTKN2 RTN4R RYR3 S100A10 S100A11 S100A13 S100A16 S100Z SATB2 SBK2 SCAND1 SCD5 SCG2 SCN11A SCN3B SCN5A SCN9A SCNN1A SDF2L1 SDK1 SEC14L2 SEC31B SEC61G SELENOM SEMA3D SEMA3E SEMA3G SEMA5A SEMA6A SEMA7A SEPHS2 SERPINA1 SERPINB9 SERTAD1 SESN1 SESN2 SETD1B SETD7 SGIP1 SGK1 SH2D2A SH2D3A SH3BGR SH3PXD2A SH3RF2 SHANK1 SHANK2 SHD SHISAL2B SIPA1 SIX4 SLC10A4 SLC16A14 SLC17A9 SLC1A3 SLC23A3 SLC30A4 SLC30A8 SLC34A2 SLC39A4 SLC3A2 SLC49A3 SLC4A4 SLC6A4 SLC7A5 SLCO1C1 SLIRP SLIT2 SLIT3 SMAD9 SMARCA2 SMIM10L1 SNED1 SNRPG SNURF SOCS2 SOX17 SOX18 SOX4 SOX5 SPAG17 SPATA18 SPATA2L SPOCK1 SPON2 SPR SPRY4 SRRM2 STAT4 STC1 STEAP2 STK17A STK31 SULT1A1 SULT1C2 SV2B SYNE3 SYNGAP1 SYNGR3 SYT14 SZT2 TAC3 TAC4 TAGLN TAGLN2 TAP1 TAPBP TBX2 TCF4 TCIM TENM4 TERT TET3 TGFA TGFBI THSD7B TIAM1 TIE1 TIGAR TLNRD1 TMA7 TMEM102 TMEM150C TMEM160 TMEM256 TMEM86B TMOD2 TMPRSS11E TMPRSS13 TMPRSS9 TNFRSF10A TNFRSF10C TNFRSF12A TNR TNRC6C TOX TOX3 TPGS1 TPK1 TRANK1 TRDN TRIB2 TRIO TRMT9B TRNP1 TRPC3 TRPM3 TSC2 TSHZ2 TSPO TTLL3 TTLL6 TTLL7 TTR TUBB2A TUBB6 TUBGCP6 TULP4 TUNAR TUSC1 UBASH3B UBL5 UBTD1 UNC5D UNC93B1 USP2 UTRN UVSSA VAMP8 VASH2 VPS13B VWA2 VWA5B2 VWF WASHC3 WDR27 WDR90 WDR97 WIPF1 WNT5B YARS1 YDJC ZBED6 ZBTB16 ZDHHC20 ZGRF1 ZIC2 ZNF441 ZNF467 ZNF593 ZNF66 ZNF703 ZNF704 ZNF724 ZNF771 ZNF775 ZNF837 ZNHIT2 ZNRF2 ZSCAN23

Column: 125_2018_4612_MOESM5_ESM.xlsx-GT-Gene_name
Caption: analogous manner for the stages shared between the protocols (ESM Methods; ESM Tables 6, **7**)  (XLSX 295 kb)
Genes (768): A4GALT AASS ABCA12 ABCB4 ABCC4 ABCC5 ABHD4 ACAP3 ACOT13 ACSL1 ACSM3 ACTA2 ACTG2 ADA ADAM11 ADAM22 ADAM28 ADAM33 ADAMTS10 ADAMTS13 ADAMTS17 ADAMTS19 ADAMTS6 ADAMTS7 ADGRG6 ADGRL4 ADGRV1 ADM ADORA1 ADRA2C AEN AFP AGT AIFM2 AKAP11 AKIP1 ALDH1A3 ALPK2 ALPK3 ANKRD1 ANKRD18A ANKRD36C ANO9 AOX1 APELA APOA1 APOA2 APOBEC3C APOC1 APOE ARHGEF19 ARHGEF3 ARL4A ARL4C ARL4D ARPC1B ARRDC4 ASNS ASTN1 ATF3 ATM ATOH1 ATP10B ATP13A4 ATP5IF1 ATP8B1 ATXN7L2 AVPI1 AXIN2 B3GALT1 BAD BBC3 BCAS4 BCAT1 BCL6 BLOC1S2 BLVRB BMPER BORCS6 BRCA2 BRINP1 BRIP1 C10orf105 C14orf119 C19orf81 C1orf122 C1orf35 C3orf52 C5 CACNA1G CADPS CADPS2 CALCR CAMK4 CAMTA2 CAPG CAPN9 CARNS1 CAVIN3 CCDC124 CCDC150 CCDC167 CCDC81 CCDC85A CCDC85B CCL2 CCND2 CCR10 CD177 CDC42EP2 CDH1 CDH6 CDKN1A CDKN1C CDKN2A CDKN2B CDKN2C CELF4 CELSR2 CER1 CFAP44 CHGA CHRD CIB1 CLDN1 CLDN23 CLDN3 CLMN CNTN3 CNTN5 COBLL1 COL14A1 COL16A1 COL19A1 COL23A1 COL25A1 COL27A1 COL2A1 COL7A1 COL9A1 COX17 COX7A2 CPA2 CPAMD8 CPNE7 CPT1B CPXM1 CREBBP CRHBP CRIPTO CRTAC1 CSAD CSGALNACT1 CSMD2 CYB5R2 CYP11A1 CYP26A1 CYSTM1 DAAM2 DACT1 DACT3 DCHS1 DCHS2 DDB2 DDIT4L DENND1C DGKA DGKB DGKD DKK1 DLEC1 DLG4 DLL1 DNAJB5 DNPH1 DOCK2 DOHH DOK6 DPEP1 DPPA3 DPYD DPYSL5 DRAM1 DSCAML1 DSE DSP DTX1 DYNC1I1 DYSF E2F7 EBLN2 EDIL3 EFEMP1 EFNB2 EGF EGLN3 EGR1 EIF4A1 EIF5AL1 ELAPOR1 ELAVL4 EMC6 EML5 ENOSF1 ENPEP EOMES EPHA7 EPHB2 EPHB6 ERH ERV3-1 ESRRG ETV5 EVC EXOC3L4 EYA1 EYA2 F12 F2 FANCM FAT4 FBN3 FBXL15 FBXO36 FDXR FER1L5 FEZ1 FGA FGD3 FGD6 FHDC1 FHOD3 FKBP4 FLYWCH1 FLYWCH2 FMN2 FNIP2 FOSL1 FOXC1 FOXP1 FRAS1 FREM1 FREM2 FRMD4A FRMPD2 FRY FST FTCD FUT9 FYB2 GABARAPL1 GABBR1 GABRB3 GADD45A GAL GALNT17 GATA2 GCG GCHFR GCNT1 GCNT3 GDF15 GDF3 GET4 GFY GIPC2 GJA4 GJB3 GLB1L2 GLIPR2 GLS2 GLYATL1 GLYATL2 GMPR GNB1L GNG2 GPER1 GPRC5A GRB14 GREB1L GRHL2 GRM2 GRM4 GRTP1 GSN GSTA2 GTF2H5 GUCA2A HAS2 HBE1 HCN4 HECTD2 HECTD4 HERC2 HERC3 HES4 HESX1 HHEX HHIP HHIPL2 HIPK2 HMCN1 HMOX1 HPX HRH2 HSPA4L HSPB1 HSPB8 HSPG2 IAH1 ICOSLG IDUA IER3 IER5 IER5L IFIT1 IFITM1 IGF2 IGFBP5 IKZF2 IKZF5 IL7R INA INPP1 INPP5D INPP5J IRF1 IRX1 ISG15 ISL1 ISM2 ITGA9 ITGB8 ITPR1 IZUMO4 JAG1 JDP2 JUND KALRN KAT6B KCNA4 KCNC4 KCND2 KCNG1 KCNH2 KCNH3 KCNK12 KCNQ3 KCNQ5 KCNV1 KDELR3 KIF12 KLB KLF11 KLF12 KLF5 KLHL3 KMT2D KRT18 KRT8 LAMA5 LBX2 LGI2 LIF LNP1 LNPEP LOX LPAR3 LPAR5 LRP5 LRRC8E LRRK2 LSAMP LSM1 LSM10 LTK LUM MACC1 MACF1 MAFF MAGI3 MAMDC4 MAN2C1 MAP2 MAP6 MARCHF1 MAT1A MATN2 MEGF6 MEIS2 METRN METTL5 MGARP MGAT4A MGST2 MICU3 MIEN1 MIF MLLT3 MLXIPL MMRN2 MOK MPZ MR1 MRPL12 MRPL36 MRPL41 MTCL2 MTG1 MUC16 MUC6 MXRA8 MYB MYBL1 MYBPC3 MYCT1 MYL12B MYL4 MYL7 MYO15B MYO5C MYO7A MYORG MYRF MZF1 NAALAD2 NAALADL2 NABP2 NADK2 NAV2 NCAM1 NDRG1 NDUFAF8 NDUFB3 NDUFC1 NDUFS5 NEFM NEO1 NEURL1 NFAT5 NFIB NFKBIB NICOL1 NMRK1 NMRK2 NMUR1 NODAL NOG NOL4 NPC2 NPR3 NPY NQO2 NR4A1 NRG1 NRP1 NRXN1 NSG1 NTF3 NTM NTRK3 OBSCN OCA2 OCEL1 OLFML2B OPTN OSR1 OTOG OVOL2 PADI2 PAG1 PAH PAPLN PAQR5 PARP10 PAX6 PCDH17 PCLO PCSK5 PDE3B PDE6D PDGFD PDLIM1 PDLIM3 PDZK1 PFDN6 PGAP1 PHACTR1 PHF24 PHLDA1 PHLDA3 PHOSPHO1 PIK3R1 PKD1 PKNOX2 PLAAT3 PLAC9 PLCB2 PLCG2 PLEKHA6 PLEKHF1 PLEKHG2 PLEKHG4B PLEKHG5 PLEKHH2 PLK2 PLPPR1 PLXDC1 PLXNA2 PLXNA4 PLXNB1 PMEPA1 POLD4 POLR2J POLR2L POPDC3 POU5F1 POU6F1 PPARGC1B PPIC PPIP5K1 PPM1L PPP1R14A PPP1R35 PPP3CC PRDX1 PREX2 PRICKLE4 PRKCQ PRKD1 PROC PROSER2 PROX1 PRR13 PRR5L PRR7 PRTG PTCH1 PTCHD4 PYCR1 QPCT RAB17 RAB3D RABAC1 RASD1 RASEF RASGRP1 REEP1 RFX6 RGS10 RGS4 RGS5 RHBG RHOD RHOU RNF19B RNF213 RNF43 ROBO1 ROBO2 RPP25 RPRM RPS27L RRAS RRM2B RSPO4 RTKN2 RTN4R RYR3 S100A10 S100A11 S100A13 S100A16 S100Z SATB2 SBK2 SCAND1 SCD5 SCG2 SCN11A SCN3B SCN5A SCN9A SCNN1A SCO2 SDF2L1 SDK1 SEC14L2 SEC31B SEC61G SELENOM SEMA3D SEMA3E SEMA3G SEMA5A SEMA6A SEMA7A SEPHS2 SERPINA1 SERPINB9 SERTAD1 SESN1 SESN2 SETD1B SETD7 SGIP1 SGK1 SH2D2A SH2D3A SH3BGR SH3PXD2A SH3RF2 SHANK1 SHANK2 SHD SHISAL2B SIPA1 SIX4 SLC10A4 SLC16A14 SLC17A9 SLC1A3 SLC23A3 SLC30A4 SLC30A8 SLC34A2 SLC39A4 SLC3A2 SLC49A3 SLC4A4 SLC6A4 SLC7A5 SLCO1C1 SLIRP SLIT2 SLIT3 SMAD9 SMARCA2 SMIM10L1 SNED1 SNRPG SNURF SOCS2 SOX17 SOX18 SOX4 SOX5 SPAG17 SPATA18 SPATA2L SPOCK1 SPON2 SPR SPRY4 SRRM2 STAT4 STC1 STEAP2 STK17A STK31 SULT1A1 SULT1C2 SV2B SYNE3 SYNGAP1 SYNGR3 SYT14 SZT2 TAC3 TAC4 TAGLN TAGLN2 TAP1 TAPBP TBX2 TCF4 TCIM TENM4 TERT TET3 TGFA TGFBI THSD7B TIAM1 TIE1 TIGAR TLNRD1 TMA7 TMEM102 TMEM150C TMEM160 TMEM256 TMEM86B TMOD2 TMPRSS11E TMPRSS13 TMPRSS9 TNFRSF10A TNFRSF10C TNFRSF12A TNR TNRC6C TOX TOX3 TPGS1 TPK1 TRANK1 TRDN TRIB2 TRIO TRMT9B TRNP1 TRPC3 TRPM3 TSC2 TSHZ2 TSPO TTLL3 TTLL6 TTLL7 TTR TUBB2A TUBB6 TUBGCP6 TULP4 TUNAR TUSC1 UBASH3B UBL5 UBTD1 UNC5D UNC93B1 USP2 UTRN UVSSA VAMP8 VASH2 VPS13B VWA2 VWA5B2 VWF WASHC3 WDR27 WDR90 WDR97 WIPF1 WNT5B YARS1 YDJC ZBED6 ZBTB16 ZDHHC20 ZGRF1 ZIC2 ZNF254 ZNF441 ZNF467 ZNF593 ZNF66 ZNF703 ZNF704 ZNF724 ZNF771 ZNF775 ZNF837 ZNHIT2 ZNRF2 ZSCAN23

Column: 125_2018_4612_MOESM5_ESM.xlsx-PF-Ensembl_ID
Caption: analogous manner for the stages shared between the protocols (ESM Methods; ESM Tables 6, **7**)  (XLSX 295 kb)
Genes (1098): AAMDC ABHD8 ACADSB ACKR3 ACOX2 ACSM3 ACTA1 ACTA2 ACTC1 ACTG2 ACTN1 ACVR2B ADAM19 ADAM28 ADAMTS1 ADAMTS16 ADAMTS18 ADAMTS19 ADAMTS9 ADAMTSL4 ADCY5 ADGRA1 ADGRA2 ADGRB2 ADGRG7 ADGRL2 ADGRL4 ADI1 ADM2 AFAP1L2 AGT AIFM2 AK7 AKAP7 AKR1D1 ALPK3 ALPL ALS2CL AMD1 ANGPTL2 ANK2 ANKRD1 ANKRD33B ANKRD9 ANKS4B ANO1 ANPEP ANTKMT ANXA11 ANXA4 AOX1 AP1AR APELA APLP1 APOB APOBEC3C AQP10 ARHGAP26 ARHGAP28 ARHGAP29 ARHGDIG ARID5B ARL15 ARL6IP5 ARPC1B ARRDC3 ARRDC4 ARSI ARSJ ASB2 ATF1 ATG9B ATOX1 ATP2B1 ATP5F1E ATP5IF1 ATP5MC1 ATP5ME ATXN1 ATXN7L1 ATXN7L2 AURKB AXL B2M B3GALNT1 B3GALT1 B4GALT6 BACH1 BANK1 BAX BCAS3 BCL6 BHLHE40 BIRC3 BLOC1S2 BLTP3B BLVRB BMI1 BMP6 BMP8B BNC1 BOK BOLA1 BOLA3 BRPF3 BST2 BTN3A3 C10orf95 C12orf75 C16orf86 C18orf32 C1QL1 C1QTNF4 C1orf94 C21orf91 C3orf52 C5 C9orf40 CACNA2D3 CACNG4 CALB2 CAPG CAPSL CARD10 CAVIN1 CAVIN3 CAVIN4 CBR1 CBX6 CCDC146 CCDC167 CCDC28B CCDC88B CCKBR CCL2 CCN1 CD177 CD22 CD34 CD4 CD40 CD55 CD63 CD82 CD9 CDH10 CDH11 CDH13 CDH5 CDH6 CDH8 CDKN1A CDKN2A CDKN2B CDKN2C CDKN2D CDKN3 CEACAM6 CELA3A CELF2 CEMIP CENPW CEP19 CERCAM CFAP119 CFAP53 CFAP95 CFTR CGREF1 CHAC1 CHAMP1 CHD5 CHIC2 CHML CIB1 CIC CIMAP1B CIMIP5 CISD2 CITED2 CKS2 CLDN1 CLDN3 CLEC11A CLIC5 CLMN CLN6 CLPS CLSTN2 CLTB CLVS2 CMC2 CMTM8 CNN1 CNOT12 CNPY4 COL12A1 COL1A1 COL1A2 COL23A1 COL6A2 COL8A1 COMTD1 COPS9 COPZ2 CORO2B CORO6 COTL1 COX17 COX6C CPA1 CPA2 CPB1 CPEB4 CPM CPN1 CPNE2 CRABP2 CREB1 CREB3L3 CREB5 CREBBP CRTAC1 CSDC2 CSF1 CSMD3 CSPG5 CSRNP2 CSRP1 CST2 CST3 CST5 CTF1 CTSC CTTNBP2 CTU1 CUEDC1 CXCL6 CXCL8 CYB5R2 CYBA CYP1B1 CYP26A1 CYP26B1 CYP27A1 CYP2S1 CYSTM1 CYYR1 DAD1 DAPK3 DBI DBNDD2 DDAH1 DDB2 DDHD1 DDIT3 DDR1 DEGS1 DENND2C DENND3 DGKA DHX33 DIAPH3 DIPK1A DIPK2A DLAT DLC1 DLG5 DNAH12 DNAH5 DNAI1 DNAI3 DNAJB1 DNAJB9 DOCK1 DPM3 DPPA4 DPYS DPYSL3 DRC10 DRC2 DSCAML1 DTNA DTWD2 DUSP18 DUSP5 DUSP8 DYNC2I2 DYNLT1 DYNLT5 DYRK2 DZIP1L EDIL3 EDN1 EDNRA EFHC1 EFHD2 EFNB2 EGLN3 EHD4 EHMT2 EIF4B ELF3 ELK3 ELL2 EML2 EML5 EMX1 ENC1 ENDOD1 ENTREP1 EP300 EPC2 EPDR1 EPHA2 EPHA3 EPHA4 EPHA6 EPHB6 EPS8 EPS8L2 ERAP1 ERH ERICH5 ERMAP EVA1B EXPH5 EYA1 EYA2 F12 F2 F5 FAM107B FAM117B FAM131B FAM167B FAM219A FAM229B FAS FASN FAXDC2 FBLN5 FBXL2 FBXL8 FBXO2 FCHSD1 FDXR FEZ1 FGB FGF14 FGF8 FHL2 FKBP1B FLACC1 FLNC FLRT3 FLYWCH1 FLYWCH2 FMOD FOS FOSL1 FOXH1 FOXN3 FRAT2 FRK FRMD4A FTCD FZD4 GALK1 GALNT16 GALNT17 GALNT3 GATA3 GBE1 GCAT GCG GCHFR GDA GDF7 GDPD5 GEM GHR GIPC2 GLIPR1 GLRX GLS GLT8D2 GNG11 GNG12 GNG2 GNG5 GOLGA8A GOLM1 GPR157 GPR37L1 GPR87 GPRC5A GPX3 GRAMD1C GRAP2 GRHL3 GRIN2A GRIN3B GRM8 GSAP GTF2E2 GTF2H5 GTF2IRD2 GTF2IRD2B GUCY1A2 GUCY1B1 GZF1 H2AJ H2BC12 HABP4 HAPLN3 HBEGF HCN1 HDAC9 HECTD2 HEG1 HEPACAM2 HERPUD1 HES4 HES6 HEXIM1 HEY1 HHIP HIPK2 HIVEP3 HMGCR HMGCS1 HMGN3 HMMR HNMT HOMER1 HOXA1 HOXA3 HOXA4 HOXA5 HOXB1 HOXB2 HOXB3 HOXB4 HPSE HRH3 HRK HS3ST3A1 HS3ST3B1 HS6ST1 HSBP1 HSPA13 HSPA4L HSPB1 HSPB8 HTR1E HYCC1 IAH1 IBA57 ID2 IER3 IER5L IFFO2 IFI27L2 IFI6 IFIT1 IFITM1 IFT25 IGFBP2 IGFBP4 IGFBP5 IGFBP7 IKBIP IL11 IL27RA IL32 ING3 INKA2 INO80D INPP5D INSIG1 IQUB IRF1 IRF8 ISG15 ISL2 ISX ISYNA1 ITGA2 ITGA3 ITGA5 ITGAE ITGB4 ITGB6 ITPKA ITPKB JADE2 JAK1 JHY JPH2 JUNB KANK3 KANSL1L KCNH1 KCNK6 KCNQ5 KCNS3 KCNV1 KCTD1 KCTD19 KDELR3 KDR KIAA0040 KIAA0319 KIAA0930 KIAA1958 KIT KLF10 KLF12 KLF15 KLHDC9 KLHL29 KMT2D KREMEN1 KREMEN2 KRT10 KRT18 KRT7 KRTCAP2 LAMA3 LAMC2 LANCL2 LAYN LBX2 LDAF1 LDB3 LEFTY2 LEMD3 LGI2 LGMN LGR4 LIF LIMA1 LIN28A LIPG LMCD1 LMOD1 LNP1 LONRF1 LOX LOXL1 LOXL2 LOXL4 LPAR3 LRFN1 LRFN4 LRPPRC LRRC20 LRRC51 LRRC58 LRRK2 LRRN2 LRRN3 LRRN4 LTB LTBP4 LTBR LTV1 LURAP1L LUZP2 LYPD1 LYST LZTS1 MAB21L4 MACC1 MAFF MAFK MANEA MANSC1 MAP3K6 MAPRE3 MARCHF2 MATN2 MBD6 MBNL2 MCAM ME3 MEGF6 MELTF MEOX1 MET METRN METTL1 METTL5 MEX3B MFNG MGST3 MICAL2 MIEN1 MIF4GD MISP3 MITF MLLT11 MMP10 MMP24 MNS1 MNX1 MOB3C MORN2 MORN5 MPP2 MPZ MRPL34 MRPL41 MSH4 MSRB3 MT2A MTARC1 MTHFD2L MTMR11 MXD1 MXD3 MYADM MYB MYCN MYH11 MYL12A MYL12B MYL6 MYL7 MYL9 MYLK3 MYO16 MYO3A MYOZ3 MZT2B NACC2 NAV3 NBEAL1 NCF2 NCKAP5 NDRG4 NDUFA12 NDUFA13 NDUFA2 NDUFAF3 NDUFAF8 NDUFB3 NDUFC1 NDUFS5 NEDD8 NEDD9 NELL2 NENF NES NETO1 NEXN NFATC2 NFIB NFS1 NGF NGFR NHERF2 NICOL1 NID2 NIPAL2 NIPAL3 NIPAL4 NKAIN4 NMB NME3 NMRK2 NMT2 NOB1 NODAL NOTCH1 NPAS4 NPM3 NPNT NPPB NPW NR1D2 NR2F2 NR4A2 NRROS NTN1 NTNG1 NTRK2 NTS NUAK2 NUDT4 NUMBL NUP160 NUSAP1 NUTF2 NXPH3 NYAP1 ODAD1 ODAD3 OLFML2B OPRL1 OPTN ORAI3 OSBPL10 OSMR OST4 OTULINL OVCH2 P2RY1 P3H2 P4HTM PADI2 PAG1 PAH PALLD PALMD PANK3 PAQR5 PAQR9 PATZ1 PBK PCOLCE2 PCSK5 PCTP PCYT2 PDGFA PDGFB PDGFD PDIA2 PDLIM3 PDLIM4 PDLIM7 PDPN PDX1 PEA15 PEAR1 PEX39 PFN1 PGBD2 PHF19 PHLDA2 PHLDA3 PIERCE2 PIK3IP1 PIK3R1 PKDCC PLA2G3 PLA2R1 PLAC8 PLAU PLCE1 PLCG2 PLCH1 PLEKHA2 PLEKHB1 PLN PLPPR1 PLXNA4 PMAIP1 PODXL POLR2L POLR3GL POMC POPDC1 POSTN POTEC PPARG PPP1R13L PPP1R14A PPP1R15B PPP1R35 PPP2R5B PPP3CC PRADC1 PRC1 PRDM1 PRDM6 PRICKLE1 PRIMA1 PRKG2 PRLR PRR19 PRR5L PRR7 PRRX2 PRSS12 PRSS23 PRSS3 PRTG PSG1 PSG8 PTCH1 PTCHD4 PTPRH PTTG1 PXDC1 PYGM QKI QPCT RAB11FIP1 RAB11FIP2 RAB24 RAB27B RAB6B RABAC1 RACGAP1 RADIL RAG1 RARG RARRES2 RASL10A RASSF4 RBM47 RBMS3 RBP1 RBP4 RCAN1 RCHY1 RCOR3 RDX RETSAT RFTN1 RGS3 RGS6 RHOB RHOC RIBC2 RIMS2 RIMS4 RIPPLY3 RND1 RNF152 RNF213 RNF44 ROBO1 ROBO2 ROMO1 RORA RPL39L RPS27L RPS6KA4 RPUSD4 RRAS RSPO3 RTN4IP1 RUNX1 RXRA S100A3 S1PR1 S1PR3 SACK1B SACK1F SALL1 SAMD4A SC5D SCD5 SCN4B SCNN1A SCPEP1 SCRN1 SCUBE3 SDC1 SDK1 SEL1L3 SELENOM SEMA3A SEMA3D SEMA3E SERPINA5 SERPINB6 SERPINB9 SERTAD1 SESN2 SESN3 SETD7 SFXN3 SFXN5 SGCD SGIP1 SGSM1 SH2D3A SH2D3C SH3BGR SHB SHISA4 SIAH1 SIPA1 SIRT1 SKAP2 SLC10A4 SLC15A2 SLC16A14 SLC1A3 SLC20A2 SLC22A3 SLC25A12 SLC25A18 SLC25A20 SLC25A23 SLC25A35 SLC2A12 SLC2A13 SLC30A4 SLC30A8 SLC31A1 SLC38A1 SLC38A2 SLC38A4 SLC3A1 SLC44A3 SLC67A1 SLC6A19 SLC6A9 SLC7A11 SLC7A8 SLCO5A1 SLFN13 SLITRK6 SMC3 SNAP25 SNTB1 SNX16 SOCS2 SORL1 SOWAHC SOX17 SP2 SP3 SPA17 SPACA6 SPACA9 SPATA18 SPEF1 SPHK1 SPINK1 SPINT2 SPOCD1 SPOCK1 SPR SPTLC3 SPX SRCAP SRI SRR SSBP4 SSH1 SSH3 ST6GAL2 ST6GALNAC3 STAG1 STARD13 STBD1 STK32A STMN2 STPG1 SULF2 SULT1C2 SULT2A1 SUN2 SUSD5 SV2B SYNE1 SYNE3 SYNGR1 SYNGR3 SYNPR SYT1 SYTL2 TAC4 TAFA4 TAGLN TAGLN2 TANC1 TAP1 TBX3 TCEANC2 TCF21 TCIM TDO2 TEF TENT5A TET3 TFCP2L1 TFPI TFPI2 TGFA TGFB1 TGFB1I1 TGFB3 TGFBI TGFBR2 TGM2 THBD THBS1 THPO TICAM1 TIMP3 TINAGL1 TM4SF1 TM7SF3 TMA7 TMEM102 TMEM107 TMEM14A TMEM178A TMEM178B TMEM200B TMEM240 TMEM268 TMOD1 TNC TNFRSF10A TNFRSF10C TNFRSF12A TNFRSF9 TNIK TNRC6C TNS1 TOX3 TP53INP2 TPBG TPD52L1 TPM1 TPM2 TPX2 TRADD TRAF3IP2 TRIM33 TRIM69 TRIM71 TRNP1 TSPAN11 TSPAN15 TSPO TTYH1 TUBA1A TUBB6 UBE2C UBE2S UBE2T UBIAD1 UBL5 UBXN8 UCP2 UNC5D UNC93B1 UQCRQ URB2 USP2 USP25 UST UTP25 VAMP8 VAT1L VCAN VCL VGLL3 VSIR VSNL1 VWA2 VWA3A VWA3B VWF WASHC3 WFDC2 WHRN WIPF1 WNK2 YBX2 YPEL2 YPEL3 ZAP70 ZBED3 ZBED8 ZBTB16 ZCRB1 ZFP42 ZFP69B ZFTA ZMYND10 ZNF10 ZNF253 ZNF268 ZNF33B ZNF48 ZNF486 ZNF566 ZNF587B ZNF614 ZNF626 ZNF649 ZNF678 ZNF695 ZNF708 ZNF721 ZNF737 ZNF765 ZNF775
